Paper: PMC7891018
Source: Rummagene, which extracts columns of genes from supplementary tables. Genes are given as human symbols even where the study used another organism, and not in the table's order.

Column: 12985_2021_Article_1512.nxml--Gene
Caption: Mitochondrial protein extracts (1500 µg) from A549 cells infected with H5N1 or H9N**2**  Summary of upregulated proteins in A549 cells infected with influenza A H5N1 virus compared to H9N2-infected cells at 24 hpi (r > 2, p < 0.05)ECHS1ALBKRT9MB2HSPA5HSPA1LHTL-T-186eHNRNPA1HNRNPA2B1VIMKRT78KRT73HBG2HBBHBA1
Genes (11): P4HB, STOML2, KRT10, ATP5F1B, MDH2, KRT2, PRDX5, HSPA9, PHB1, KRT1, HSPD1

Column: 12985_2021_Article_1512.nxml--GENE
Genes (13): ALB, HBA1, KRT9, VIM, HSPA1L, HBG2, ECHS1, KRT78, HSPA5, HNRNPA2B1, HBB, KRT73, HNRNPA1
